Paper: PMC12699267
Gene lists read by software from the paper's tables and supplementary files (Rummagene). Names were converted to human gene symbols, whatever the organism studied; row order is not kept.

Column: main.nxml-Table_1-Official_Symbol_Interactor_A; mmc1.docx-0-Official_Symbol_Interactor_A
Genes (121): AGO2 ANPEP ARF6 ARL15 ATP2A1 B3GAT1 BCAP31 C3orf52 CA9 CANX CCDC107 CD3D CDC42 CEP135 CKAP4 CLEC4D CLEC4E CYP2C9 DHFR2 DIRAS3 DNAJC1 DNAJC16 EGFR EIF2B5 ELOVL5 EMD ERGIC1 ERGIC2 ESYT1 FASN FBXW7 FKBP8 GJA1 GJD3 HDAC1 HRAS HSD17B11 HSD3B7 INSR ITSN1 KRAS KRT18 KRT19 LAMP1 LAMP2 LAMP3 LMAN1 LNPK LRRC59 MCAM NDC80 NKAIN1 NRAS NUP155 OCLN OTULINL PANX1 PKD2L2 PLCB1 PLCB2 PNLDC1 PSCA PTP4A1 PTPN1 PXMP2 RAB2A RAB35 RAB5C RAB7A RAB9A RABEP2 RAC1 RAC2 RAC3 RHBDD1 RHOA RHOB RHOC RHOD RHOF RHOG RHOH RHOJ RHOQ RHOT2 RHOU RHOV RIT1 RND1 RND2 RND3 RPL27 RPN1 RPN2 RYK SCYL1 SEC61B SEC62 SEC63 SFN SLC25A46 SNAP29 SSR1 ST7 STX7 SYNE3 TCTN3 TEX28 TMPRSS11B TMT1A TRIM25 TRPM7 TTYH1 VAPA YWHAB YWHAE YWHAG YWHAH YWHAQ YWHAZ ZACN

Column: main.nxml-Table_1-Official_Symbol_Interactor_B; mmc1.docx-0-Official_Symbol_Interactor_B
Genes (7): H3-4 MBP PLCB1 PLCB2 PLCB3 PLCG1 TRPM7

Column: main.nxml-Table_2-Protein; mmc1.docx-1-Protein
Genes (39): AKT1 AKT2 AKT3 ARL15 CNNM1 CNNM2 CNNM3 CNNM4 EEF2 EGFR MBP MYH1 MYH10 MYH11 MYH13 MYH14 MYH15 MYH2 MYH3 MYH4 MYH6 MYH7 MYH7B MYH8 MYH9 MYO3A MYO3B PAK1 PLCB1 PLCB2 PLCB3 PLCB4 PLCG1 PLCG2 PLCH2 RHOA SMAD2 SYN1 SYT1
